Source: Rummagene, which extracts columns of genes from supplementary tables. Genes are given as human symbols even where the study used another organism, and not in the table's order.

Genes (16): GSTO2, CYBB, INSR, LPL, MX2, MX1, IL4, TFF3, AQP3, TLR4, FABP2, PCK1, RPL4, GJA1, AQP10, OASL
Column: animals-13-01303.nxml--Genes
Caption: and I-FABP and PCK1 in the ileum and I-FABP and NOX2 in the colon (**Table 9**)  The effects of mono-lactate glyceride (LG) supplementation on the mRNA levels of genes related to energy metabolism in intestinal mucosa and intestinal mucosal oxidation in pigletsControlLPLI-FABPINSRPCK1NOX2Nrf-2GSTO2

Genes (7): CYBB, INSR, LPL, NFE2L2, GSTO2, PCK1, FABP2
Column: animals-13-01303.nxml--Items

Paper: PMC10135088
